Paper: PMC11469684
Source: Rummagene, which extracts columns of genes from supplementary tables. Genes are given as human symbols even where the study used another organism, and not in the table's order.

Column: elife-99026-supp1.xlsx-Supplementary_Table_1e-Genes_with_differential_expression_after_treatment_with_ML216_Fig_3C
Genes (433): MEGF8 RBBP6 WBP2 MSH6 DOT1L MCL1 CTNNBIP1 FERMT2 MAN2C1 CHDH CCND2 TPM3 FAM222B SHISA2 TRAF7 AURKAIP1 NBEAL2 SKP1 RECQL4 GSPT1 VTA1 MCM4 MRPL41 LTV1 BAMBI FKBP10 MYLIP RPL26L1 SCAPER TMEM65 ZSWIM8 HSPA8 LAMB2 ETF1 SOX12 PPP1CA KDM1B UBE2D3 C14orf119 AP2M1 ILF2 PGD SRSF7 ARMC5 DVL1 KCTD13 METAP2 NRBP2 PTP4A1 SNRPD2 COPS3 PRRT2 SLC25A29 KLF10 MAPRE2 STAT2 MRPL12 FAM168B UBP1 AGRN PCYT2 DIP2A LRIG1 ZNF397 KHNYN TBL3 BAZ1B PRMT1 RNF213 RAD23A HNRNPUL1 FZR1 ADRM1 PSMG1 ARRDC4 TMEM63A CHTF18 SLC39A10 PARK7 DUSP5 NCOA4 JUP ILF3 PPP1R16A EIF6 GNB1 GATAD2A EIF4B POLD1 CDK5RAP3 SKIL CDC37 ELP2 PRP4K PSME3 MYO15B GAK RAI1 UPF2 KPNA4 HSPA9 PHIP HEATR1 C8orf82 C1orf21 RALGPS1 TOMM22 CDK2AP2 INSIG1 P3H4 KCNC3 CUL1 ULK3 ACTB GADD45A KLRG2 ZDHHC8 XPO1 MARCKS OAZ1 PSMD12 MAN2A2 UAP1L1 FBXO5 EEF1G NOP16 PHF10 PPP2R5E TSNARE1 KLF12 CDK12 ORAI3 ZNF326 KPNA2 SUN2 CBARP CNBP ATF4 ELL2 KDM1A USP9X CBX6 GAPDH CCN1 CDH2 SYNCRIP ATG16L2 ASNS CBX1 DKC1 ZHX3 TXN2 RRP9 BNIP3 NPLOC4 PRKCZ PTOV1 OTUD4 DDIT4 WNT11 POLR3K CPSF1 OGA LZTS2 CCT3 CSNK1D CTBP2 CFAP410 CHERP CANX ZNF367 SAMD11 ZNF512B TTLL12 GART KLHL15 PCDH9 TIMM50 SEMA4B CDK10 ACTR3 EIF4A1 SBF2 HSP90AA1 LRRC59 H1-10 SLC12A2 NSD2 CAPRIN1 ACSL3 FGFR1 HMGN2 MTDH MEX3B SNX33 TAF5L ISOC1 ADAMTS10 HDAC6 CCDC92 SRRM1 SLC19A1 MEA1 MLLT10 TXLNA GRSF1 OAT PTMA RAC1 IDI1 EXO1 RRM2B CDK19 STAG1 BCLAF1 IBA57 TNK2 PCSK6 PPP2R1A WDR74 AMMECR1 WIPI1 PUF60 CDC6 FOS TTYH3 USP7 BLTP2 LIMK1 PABPN1 CELSR3 EIF4G2 IGF1R PDCD6IP ZHX1 CBX7 SGTB CBX5 PPRC1 FAM229A SNX27 ID2 TCF3 SUV39H2 DYNC1H1 LZTS3 PLXNB2 PSMD11 CALM1 CCDC137 TMEM80 CCN2 ABL1 TBC1D9 PA2G4 NHP2 DUSP1 ARHGDIA NDST2 TENT4B NRARP HMG20B VIRMA LRFN4 HAGH LPCAT1 ARL6IP1 MFN2 SPEN IDH3A TMEM263 SLC20A1 PRR36 FASN L3MBTL1 CDX2 SMAD6 MYH9 OAF YTHDF2 ACTL6A TIMM44 GPBP1 HUWE1 H2AZ1 HNRNPH1 KCNJ4 SHANK3 ZFR H3-3B SCAF8 TMED5 GPD1L PDCL3 CTNNB1 CASP2 DHTKD1 PTGES3 PPP4R3A ATP6V0C SF1 AGPAT5 NDC1 HNRNPD HSPD1 CDC42EP4 NUP85 DNAJC9 NAE1 SRF CDK4 HEXIM1 JPT2 CERK UTP6 PIDD1 HNRNPU SRSF1 CDC42BPB RRS1 RAB35 LLGL2 RRM2 DYRK1B MZF1 FAM204A MYBBP1A SIVA1 ABCD3 TOX4 FAF2 EIF5B TONSL GPSM1 PSMC5 SMAD3 CNPPD1 LSM1 FKBP1B EIF5A LANCL2 DELE1 CUL3 COA4 USP1 RHOB HNRNPK GTF3C4 FOXC1 IREB2 POU3F3 PUS1 JAG2 UTF1 RPN2 NOP2 ASIC3 MIB1 PCIF1 PPIA ZKSCAN5 CDK16 PLEKHH3 TCEA1 CCNL2 CLSPN FASTK YWHAQ NOP58 DUSP22 JMJD6 RRP1 PGRMC2 PARP1 NIFK MEIS3 HNRNPF PIN1 UBE2N HSP90B1 KLHL17 HEMK1 PKN1 RTN4 TUBGCP6 SAMD8 LTBP4 PPIB ZNF219 CREB5 UBE2R2 YWHAG PSMA7 HSPA5 MTHFD1 JADE2 FADS3 GLA RHPN1 HMGCS1 TCF25 ACTG1 LMNB2 ICAM5 LIMS1 ANP32B SDF2L1 RPL13A WAPL HNRNPAB CDC42 COLGALT1 NUCLEOLIN STMN1 JOSD1 POLE TRIM11 BSG LMNB1 PHB1 TFAP4 KLHL22 ARHGEF6 SRM PTPRS CASP3 HGSNAT PFKFB4 HNRNPL EPHX1 CTCF E2F3 KHSRP

Column: elife-99026-supp1.xlsx-Supplementary_Table_1e-Genes_with_differential_expression_after_treatment_with_NSC617145_Fig_3C
Genes (485): RRP1 SLC44A1 PCYT2 NBEAL2 TENT4B SPTAN1 SLK TIMM13 TSC22D3 HMGN2 IRAK1 SLC20A1 HUWE1 PABPN1 C4orf46 RHBDD3 TYK2 ARRDC4 FEM1B HNRNPH1 PLXNB2 NUCKS1 FAF2 MYH9 ZNF503 FAT1 DGKQ CDH2 PPP1R35 EEF1A1 TUBGCP2 FLYWCH1 MYBBP1A SELENOM SPOP MSH6 RNF31 TBL3 AMMECR1 KIAA1549 TARBP1 FAAP20 SORT1 TACC3 HNRNPA3 STARD7 PIN1 TMEM161B KLHL17 HINFP POLD2 CEPT1 DYNC1H1 TMEM41B ZNF326 RPS19 PCNX3 HSPA8 GPD1L HDGFL2 NACC1 NEMP1 OTUD4 CDK5RAP3 NOP2 ATP6V0D1 MAN2C1 ZNF638 THOP1 ACTN4 C1orf159 NECTIN2 FAM199X AGRN ATP6AP2 PAF1 NAE1 CLK3 CCDC47 MIGA2 SLC29A1 CARD19 SERTAD1 MAPK8IP3 PM20D2 XPO1 PIGQ GRN LARP4B LNPEP ADCK5 EIF4EBP2 GNB1 FGFRL1 PKN3 PDLIM7 PRR11 CDK6 LMNB1 DUS3L FKBP2 FDXR NME2 TMED5 TRABD EIF5 HMGB1 ABHD17A RAP2A LLGL1 STK24 PPP4C RUVBL2 AMD1 GTPBP3 MAN2A1 KIF20B FBXL3 SIPA1 OXLD1 RP2 LETM1 GPX4 TSSC4 RPL23A MUS81 FAR1 COX5B UTP3 NDUFA7 EGLN2 LBX2 RAB11B TROAP WDR11 KATNB1 PHIP CCDC57 SPIN1 CPSF1 E2F3 ID3 CBX5 RPS5 UBFD1 STX12 CAND1 MYO9A GPBP1 P4HB AGPAT5 ZXDC HMGCS1 XRCC3 L3MBTL1 TUBB4B GAPDH WASHC5 SMAD5 HELLS AKTIP SLC12A2 RSBN1 TAOK2 MATR3 CAPN10 PITPNB HSPD1 RHOF MRPL38 SLC26A6 TYSND1 RHOT2 MIB2 PICALM STAG2 NUMA1 ALG6 HYCC1 NCAPG2 PHF10 PBRM1 GLYR1 RPL8 NDUFS8 PHF3 HES1 TRMT1L CSNK1D SLC39A10 PIDD1 RECQL4 CDV3 SMARCA4 PAXX ACOT7 TMUB1 CHD9 GAB1 UBE2D3 HSCB C1orf35 IDI1 SLC22A17 ACTR1A ACADVL ACTB HSPA5 TCF25 ALDH16A1 RABGGTB GSS FZD3 CKB PER1 PTBP1 ELOB USP9X INTS1 USP7 TPMT KIF3A FASTK ZNF703 PTBP3 SPATA2L PKM MSMO1 CASK TUBGCP6 ARL6IP1 SLC3A2 U2AF2 DEK PRKCSH AKT2 COPE POLR3E GIPC1 MICALL2 KMT5C SEL1L TRIM8 DDX51 CGGBP1 E2F7 TP53BP2 PRKDC HNRNPAB PTP4A1 CUL1 BAHCC1 AEN CD151 BAG5 POLD1 SREK1 DNM2 ZNF768 MRPL55 PNKP FKBP10 TGFBR3 MBOAT2 DDX39A MAP7D1 WAPL CREB5 FASN SKP2 ANKHD1-EIF4EBP3 EIF5B SCAF1 BLOC1S5 GSPT1 DOK7 PHYKPL REEP4 EPB41 RAD23A OGA D2HGDH TLE2 HSF1 USP1 SPATA20 POU2F1 MIER1 ACTG1 DPH7 LRFN4 FLNA RPL13A CBX3 ATG16L2 OAT TK1 RRM2 OGFOD3 DVL1 SAFB CHTF18 MIB1 C2CD5 FZR1 SNRNP70 KMT2C PPP1R16A CHKB AMDHD2 KMT2A PTMS TLE4 RAC3 GABPA BRSK2 PUF60 CDC42 RHPN1 SAMD11 EDRF1 CALM1 EML3 NPM1 TRMT61A CD63 GADD45A SBF1 SLC2A4RG ARRDC1 INPP5E SREBF1 RPUSD1 REPIN1 CDC42EP4 AP2A1 AKT1S1 ZC3H18 SYNCRIP LRPPRC PAFAH1B1 BRAT1 FLYWCH2 GDI2 OBSL1 GMPPA UPF2 MARCKS SERTAD2 VAPB APRT SLCO3A1 ZNF554 LZTS3 POLR2E KHDRBS1 ATRN NFIB JUP NELFA BCAR1 CFL1 PIBF1 SNX33 PPCDC GOLT1B RPP25 SLC2A6 DAG1 PUM2 LRRC45 ARHGDIA ACTN1 B4GALT6 CACUL1 GPATCH8 RPL28 HS3ST3A1 VIRMA DHX9 H2AX DLG4 TSC2 AKAP8L ZDHHC2 LIMK1 AXIN1 UBE4B COPS3 NUFIP2 TRAF4 RAVER1 MEX3B MZT1 DDX6 HSP90AA1 LTBP4 NRBP2 NCOR1 ATM HNRNPUL1 CTCF PLEC TNKS FEM1C LBR POU3F1 AP5B1 COX8A YWHAZ LAMB2 C12orf57 DYNLL2 MAP2K2 BBX GATA2 HS2ST1 ZNF574 HNRNPDL DAPK3 FLII SRSF10 PPP4R3A SLC19A1 FUOM MBD3 NDUFAF3 ASAP3 WRAP53 ATP6V0C MRPL54 MAPRE2 ABI2 LRBA MARK2 P3H4 RC3H2 CEP170B LZTS2 BCAP31 G6PD ESRRA MEF2D TCEA1 ZFYVE16 USP34 TUT1 ULK3 BSG FSCN1 PCDH9 ARRDC3 HMX1 ELOVL5 PNPLA2 PIEZO1 SLC4A2 EPHA7 HMGXB3 FAM174C TTLL12 IKBKG KIF1B CEP135 HMG20B KLC2 GAK IL6ST STK25 GPR180 CDC5L CCDC9 PYCR1 ASPNAT LLGL2 HEY2 SLC52A2 ABCB8 WDR47 AURKAIP1 FTL WDR6 BCKDHB QTRT1 ZNF292
